Paper: PMC8017183
Source: Rummagene, which extracts columns of genes from supplementary tables. Genes are given as human symbols even where the study used another organism, and not in the table's order.

Column: fimmu-12-630691.nxml--Molecular_details
Genes (7): TRNT1, PSTPIP1, TNFAIP3, LACC1, IL1RN, CARD14, TNFRSF1A
